Source: Rummagene, which extracts columns of genes from supplementary tables. Genes are given as human symbols even where the study used another organism, and not in the table's order.

Genes (17): ACY3, AIF1, AMZ1, ANK1, B3GALT4, BDKRB2, COL7A1, CYP1A1, INSL3, LMNTD1, LRRC14B, MYOM2, PDCL2, SEMA4B, SLC52A3, SORBS2, TNXB
Column: v1.xml-Table_3-gene_s; v2.xml-Table_3-gene_s

Paper: PMC6717697
